Source: Rummagene, which extracts columns of genes from supplementary tables. Genes are given as human symbols even where the study used another organism, and not in the table's order.

Genes (11): TOMM40, TNFRSF11A, APOE, FBXL7, GALNT5, CFAP263, NECTIN2, ELFN2, APOC1, C7, CEP112
Column: 12967_2025_7169_MOESM7_ESM.xlsx-Supplemental_Table_3-Unnamed_10

Genes (12): NECTIN2, PCSK6, C7, HNRNPUL1, APOE, TOMM40, MYO7B, FBXL7, APOC1, SLC26A11, FGF9, RNF170
Column: 12967_2025_7169_MOESM7_ESM.xlsx-Supplemental_Table_4-Unnamed_10

Paper: PMC12522874
